Paper: PMC11187032
Gene lists read by software from the paper's tables and supplementary files (Rummagene). Names were converted to human gene symbols, whatever the organism studied; row order is not kept.

Column: 40487_2024_270_MOESM1_ESM.pdf-1-Unnamed_2
Genes (41): TERT, TOP2A, TP53, TET2, ZFHX3, ZBTB7A, TNFRSF14, TSC2, TCF7L2, YES1, TNFAIP3, TSC1, YAP1, VHL, VEGFA, CCN6, WT1, ZNF703, TFRC, TMPRSS2, RET, TP63, TSHR, VTCN1, TGFBR1, RICTOR, TGFBR2, TET1, TRAF7, ZNF217, ZBTB2, XRCC2, ZRSR2, TMEM127, U2AF1, XIAP, XPO1, RPS6KB1, TFE3, TRAF2, TOP1
